Paper: PMC13809547
Source: Rummagene, which extracts columns of genes from supplementary tables. Genes are given as human symbols even where the study used another organism, and not in the table's order.

Column: 18_2026_6433_MOESM6_ESM.pdf-0-ADGRA2_GIMAP1_GIMAP5
Genes (9): ACKR3, CD40, CREG2, LINGO1, MAP1A, PCDH12, SLC22A23, SLC37A1, STMN3

Column: 18_2026_6433_MOESM6_ESM.pdf-0-ARL4CFBLN5
Genes (7): CLU, GNS, LIPA, NDRG4, RRAGC, SCPEP1, TMEM35A
